Paper: PMC11007825
Source: Rummagene, which extracts columns of genes from supplementary tables. Genes are given as human symbols even where the study used another organism, and not in the table's order.

Column: ao3c10229.nxml-Table_1-gene_symbol
Genes (23): ACAD10 ANKK1 ARRDC4 CAVIN4 CEL CGN COL15A1 COL6A5 CXCR1 DNMBP DRC7 ESRRA IGSF10 IL16 ITLN2 MYBBP1A NLRX1 PSPH PTPN7 SCART1 SEMA3G SMPD4 ZNF717

Column: ao3c10229.nxml-Table_2-gene_symbol
Genes (7): CAVIN4 ESRRA MYBBP1A PSPH PTPN7 SEMA3G ZNF717

Column: ao3c10229_si_001.pdf-6-gene_symbol
Genes (12): ACAD10 ARRDC4 CAVIN4 COL15A1 CXCR1 DNMBP DRC7 MYBBP1A NLRX1 PTPN7 SEMA3G SMPD4

Column: ao3c10229_si_001.pdf-7-gene_symbol
Genes (5): ANKK1 CGN IGSF10 ITLN2 SCART1
